Paper: PMC12033924
Source: Rummagene, which extracts columns of genes from supplementary tables. Genes are given as human symbols even where the study used another organism, and not in the table's order.

Column: mmc3.xlsx-Sheet1-Supplementary_Table_S1_Comprehensive_list_of_log2FC_and_mean_expression_values_of_DEGs_across_the_analyzed_datasets_HC_Healthy_controls_MS_Multiple_sclerosis
Genes (96): ADAM28 ADRB2 AFF3 AHSP ALAS2 AMFR BANK1 BLK BLNK CA1 CCR3 CCZ1B CD200 CD22 CD24 CD3G CD69 CD72 CD79A CD79B CD9 CLC COPG1 CPA3 CXCL8 CYBB DDIT4 DUSP1 DUSP10 DUSP5 EPB42 FASLG FBXO16 FCER2 FCRL2 FEM1C FPR2 G0S2 GATA2 HBA1 HBB HBD HBG1 HDC HLA-DOB HNRNPL HSPA1A IFI6 IFNG IL7 JUN KCNJ2 KDM3B KRT1 LILRA5 LONRF1 LTF MOCS3 MPHOSPH8 MS4A1 MS4A3 MSL2 NAMPT NFKBIA NR4A2 NUCB1 NUTF2 OSM PAX5 PFN1 PLA2G4A RALGPS2 RASGRP3 RPN1 RTN3 SELENBP1 SERTAD3 SLC25A37 SLC4A1 SMG8 SNCA SNRNP40 STAG3 STAP1 STT3A TBX21 TCL1A TCN1 TET3 TLN1 TMEM45A TSPAN13 VPREB3 WASHC4 YWHAH ZBTB6

Column: mmc3.xlsx-Sheet3-Supplementary_Table_S3_59_genes_were_selected_from_converging_results_of_DEG_and_WGCNA_analyses
Genes (53): ADAM28 ADRB2 AFF3 BANK1 BLK BLNK CCZ1B CD200 CD22 CD24 CD3G CD72 CD79A CD79B CD9 COPG1 CYBB DUSP10 FASLG FCER2 FCRL2 FEM1C FPR2 HLA-DOB HNRNPL HSPA1A IFI6 IL7 KDM3B LILRA5 MOCS3 MS4A1 MSL2 NUTF2 PAX5 PFN1 PLA2G4A RALGPS2 RASGRP3 RPN1 RTN3 SERTAD3 SMG8 SNRNP40 STAP1 STT3A TCL1A TET3 TSPAN13 VPREB3 WASHC4 YWHAH ZBTB6
